Source: Rummagene, which extracts columns of genes from supplementary tables. Genes are given as human symbols even where the study used another organism, and not in the table's order.

Genes (16): IL33R, IL18R1, IL18, IL17RE, IL1R2, IL33, TNFAIP2, TNFRSF8, STAT2, IL1R1, IL6, TNFSF10, IL18BP, STAT1, IL2RB, IL10
Column: fimmu-13-807750.nxml--Unnamed_0
Caption: labour, but patterns of expression were also noted which were fetal sex specific ( **Table 3**)  Expression patterns of inflammasome and inflammatory molecules in placentae from female and male-bearing pregnancies, classified by mode of deliveryIL1βIL1R1IL1R2IL18IL18BPIL18R1IL6IL2RBIL17RETNFAIP2TNFSF10TNFRSF8STAT1STAT2IL10IL33IL1RL1

Paper: PMC8992795
